Paper: PMC13503664
Source: Rummagene, which extracts columns of genes from supplementary tables. Genes are given as human symbols even where the study used another organism, and not in the table's order.

Column: 41467_2026_75830_MOESM3_ESM.xlsx-Sheet1-Gene_Name
Genes (156): COASY, DCAKD, ARMCX6, TOMM34, GPAM, KRAS, MTX3, PGAM5, STING1, BNIP1, TSPO, IMMT, ARMCX1, MTARC1, BRI3BP, THG1L, TOMM40L, UFL1, AGPAT5, NIPSNAP2, MAVS, UBA52, SPART, ARMCX3, RAF1, VPS13C, RNF185, COX14, TIGAR, LRRK2, TOMM20, USP30, SLC25A46, MTOR, MGARP, HK2, VPS13A, MFN1, ATAD1, SLC44A1, FUNDC1, LPIN1, EPHA4, PIGBOS1, MTCH2, HINT2, STARD7, CHCHD3, HAX1, MICOS13, MIMS2, ABCB6, NLRX1, HK1, MARCHF5, CHCHD6, BECN1, FIS1, TAFAZZIN, PLEC, BAX, APOOL, ARMCX2, SLC11A2, QTRT2, BNIP3, MSTO1, MCL1, BCL2L2, TOMM70, SLC44A2, BID, SLC29A3, VDAC3, SPIRE1, CISD2, TOMM40, CYB5A, MTCH1, BPHL, PPP1CC, TRIM14, NME3, SAMM50, MICOS10, TUFM, SARM1, ACSL3, GDAP1, HADHB, HSPA9, RAC2, AKAP1, PMAIP1, TOMM6, VAT1, ACSL5, MAOB, MGST1, FUNDC2, ZNFX1, TOMM5, ARMC1, CYB5R3, EXD2, BAD, MTARC2, SH3GLB1, BCL2L1, BNIP3L, AIFM2, SFXN2, ACSL1, GK, VDAC2, IFI27, TOMM7, PHB2, RAB32, ARMC10, MAOA, MUL1, QTRT1, ASS1, MFN2, MGST3, MTX1, HMOX1, MYO19, AGK, RMDN3, RHOT1, TOMM22, DNAJC11, RPS6KB1, PGRMC1, RTN4IP1, BAK1, LETMD1, MIEF1, AGPAT4, MTERF3, CNP, RHOD, APOO, VDAC1, RHOT2, OPA1, RPS27A, CYB5B, ACSL4, PTRH2, SYNJ2BP, CISD1, CPT1A, RAB11FIP5
